Gene lists read by software from the paper's tables and supplementary files (Rummagene). Names were converted to human gene symbols, whatever the organism studied; row order is not kept.

Genes (19): RPS28 RPS25 RPS16 RPS13 RPS20 RPS21 RPS18 PSMD1 RPS19 RPS27 RPS17 FAU RPS23 RPS24 RPS29 RPS15 RPS26 RPS5 HTR1E
Column: mmc1.docx-2-S37

Paper: PMC11923378
